Source: Rummagene, which extracts columns of genes from supplementary tables. Genes are given as human symbols even where the study used another organism, and not in the table's order.

Genes (692): NDRG1 IL1B GPX1 PFKP MTMR2 RALBP1 SMAD3 EPHA2 CRK HP1BP3 PRDM13 EMP1 PPP1R15A ANXA3 CEBPD CXCL14 FLRT3 CDC20 GPT2 HORMAD1 ACTR3B FGF21 SPTBN1 CLCA2 MMP20 LAMC1 SAMD9 IGFBP6 AKR1B10 ACTN1 ZMYM6 DSG3 VCL PRKD3 CXCL13 FOSL1 TRIM29 LY6D RND3 LPIN1 SLC6A2 MT1E YES1 CSTA TMEM154 NFAT5 AKR1C2 ELF5 SLC39A6 CD58 KRT78 CALU DSG2 CDK6 FHL1 CFLAR PLS3 CA6 TLX3 SFRP1 CDKN2A PLA2G4A PDPN CCDC82 ASXL1 RASD2 INHBA ROPN1B SNAI2 UBD GPR12 IRX1 TGFA BMAL2 TLR2 MIA SFN DCTD FRMD6 MSLN IL7R CCL5 ARHGAP5 PSMB9 KPNA1 SLC1A3 DEPP1 TWSG1 CCDC80 ZNF462 LAMB3 XAGE2 DST TRMT6 ESX1 SERPINB5 ZBTB16 ZFP42 FAM3D SGCE C6orf15 MMP7 KRT15 CSNK2A2 SLC5A6 SOX11 LIN28B SP100 YAP1 CCNYL1 MT1G KRT6C DSC3 RLBP1 NXN CXCL9 C3 ELL2 DSG1 SPRR1A KRT85 PTHLH COL11A2 POSTN DSE LAD1 ALDH3A2 LALBA COL8A1 TBC1D1 ODAM ARHGAP23 RDH10 MICALL1 SENP3 NCK1 EXT1 KLK8 RGR COTL1 COL9A3 GPSM2 ZNF532 MBNL1 SH3KBP1 MMP9 ODC1 MAML2 AKR1C3 MDH1 SLC49A4 GALNT2 STK17A DGUOK GNAI1 FABP5 ADRB2 IMPA2 CXCL1 FZD7 SPRY2 ITM2C CD44 MAP7D3 LCN2 CDCP1 LAMP3 TUBB6 S100A2 SLC26A9 CORO1C CALD1 SACK1A ARAP3 LARP6 ITGA3 AGPS WWTR1 PKP1 TUBA4A C1R CEBPB PSAPL1 ETS1 AMD1 CMTM7 LYN CCL8 F3 PTPRZ1 C5orf46 CHMP1B LDHB ANXA4 SGK1 SYNM HTN1 TRIM43B TTYH1 DCBLD2 TWIST2 CSN3 MAFG TCEAL9 SERPINB12 OSBPL9 NAMPT AKT3 TLE4 FEZ1 NAV2 KRT81 ERAP2 FNDC3B HRCT1 MMP12 REG1A UBASH3B RGS5 ITGA6 CASP1 ELK3 CARD18 CYBRD1 ITGB8 SCHIP1 IGF2BP2 CDC50A FOLR1 FAM171A1 RTP3 PHLDB2 CHST3 EHBP1 C1S VSNL1 CDH19 TUSC3 REXO2 BIRC3 FKBP1A INPP1 CAV1 KLHL34 GPM6B LYZ PIK3CD SPRR1B CAV2 GZMB CLIP4 KRT17 IFI44 GABRA5 AKR1C1 SKAP2 CFB CD14 AKR1B1 PAM ROPN1 DMRT1 UBE2U RBMS1 GPX8 TRIP10 GNG12 NSFL1C PRNP APOL6 FSTL1 NFE2L2 BMP1 S100A10 XAGE5 PTK7 A2ML1 CCDC9B TGFBR2 MOG GLIPR2 CRIPT CAVIN3 TNFRSF21 RIOK3 CBX2 PSAT1 IFRD1 S100A7 ETF1 CTSC LEMD1 SLC15A1 AMTN GABRP PELO AQP3 B2M ZP4 GJA1 GSTP1 MMP14 SERPINB4 KLK10 VAMP3 SOX8 ALKAL2 AMIGO2 OCA2 SPOCK2 TMEM158 KLK9 OSBPL3 CYLD NDEL1 NR2E1 MYH9 ART3 LGALS7 FOXG1 MET NRP1 PKN2 ATP1A1 SACK1D PDZK1IP1 TNC KLK6 COL9A1 SEL1L3 WDR1 TRIM43 FERMT1 SLC25A37 CYB5R3 HOXA5 TTLL4 RGMA KIRREL1 MMADHC SERPINH1 KLK7 EMP3 GJC1 RUNX3 CRABP1 FXYD5 CXCL5 KRT79 ICAM1 PLSCR1 CIB2 CFI MAGEA4 ETS2 RGL1 FOXC1 HOXA1 NCAN FDFT1 LTB GART TAX1BP3 NNMT PPP1R14C CDH3 CD59 KLK5 TGFBI DIPK1A CARD6 ESYT2 MPZL1 CDKN2D SIRPA ADD3 HOXA3 SLC16A1 IL15 SH3GLB1 CCNA1 KRT6A IDO1 MT2A GLYATL2 FABP7 MAP4K4 WLS IL1RAP MYL12A LIPG BTG3 VRTN ATP10D SCRG1 DPYD CD3D SVEP1 PGM2 KRT5 FOXQ1 C1QL2 ANXA8 C11orf86 PRB1 PHLDA1 MBP SERPINB3 GLIPR1 PTPN2 YBX1 CDH13 TM2D1 CX3CL1 STT3A UPP1 FTHL17 PPP4R1 RALB KLF5 GM2A SRI DNER TAP2 LAMA3 GAS1 ORMDL1 AXL ZBTB38 ITPRID2 POLR2F SVIL ASS1 SRPX CRYAB MATN4 DOCK5 DGKA DEFB1 KRT6B TNFAIP3 KLHL29 RARRES1 INAVA GFRA3 CCDC28A COPS8 ZC3H12C FAP TOX2 GBP1 MT1H TFPI2 CALB2 DSC2 FDCSP DNAJB4 S100P CLMP BNC1 PI3 FAS GPX2 CCKBR CDCA7 NT5E PDGFC PTGES RBMS3 IL18 ANP32E TMED5 GTF2B ADA ABCA13 ANKH KRT14 MFAP5 CAMTA1 JAG1 TMSB15A TNFRSF10D RETSAT SPATS2L ABCD3 DLX6 BICD2 HMGA2 TRIML2 GFOD1 UBE2E3 HSPB3 TAFA3 IGF2BP3 OLAH TAP1 TRPM8 HRH1 SLC6A14 TNFAIP8 BIN1 GAL MT1F TBPL1 IFIT3 F2RL1 HAPLN3 CA12 SCPEP1 MBNL2 NRG1 PGLYRP3 KIF1B SCEL CALML5 CDC42EP3 ADM S100A8 CMPK1 CXCL2 IVL RGS2 MYO1B PKP2 RNF145 SPTAN1 GNLY PHGDH MME KRT16 ITGB1 PNLIPRP3 SOD2 RRAS2 TRIM22 SERPINB2 KDSR GNA15 LOXL2 MDFIC SNX7 BPI FZD6 IL1A NFE2L3 OGFRL1 RASGEF1C SLC9A6 GJB5 CLP1 ERI3 VGLL1 ATP1B3 HAO1 FMNL2 SNORC PLCG2 ZDHHC2 IGFBP7 EXT2 IL20RB NFIB HIF1A NCCRP1 NUP50 CCNE1 NMI SH3D19 CD109 KRT75 ANXA2 PM20D2 RGS20 PDP1 ADSL PSMB8 SMR3B ALDH1A3 RBM7 NDFIP2 SLC39A12 LAMC2 GNAL PRSS12 CXCL10 PTGS2 SERPINE2 EGFR LY6K DCBLD1 IFI27 SOX10 COL4A2 LMO4 CAVIN1 PLOD1 ADORA2B ANTXR1 IFI16 DMD LOX PLAT RBFOX2 STAT4 EBNA1BP2 PROM1 FGF2 SBSN MYO1E RFLNB GJB3 PSMB10 RIPK4 ARPC2 STAT3 CHI3L2 FST CLIC4 PLAU ANXA1 EN1 NOB1 MFGE8 HSD17B11 COL4A1 SDC1 NUDT15 TMSB15B SLC1A6 CLDN6 CASP4 NR3C1 BICC1 RAB31 TP63 S100A9 SOX7 TKT CNN3 CLDN10 CFL2 SLPI CXCL3 BCL11A LBH BTN3A3 PERP KIF1A FZD9 KRT83 RAC2 IRS2 FBLIM1 SMR3A GABRE MT1X MSN GABBR2 SMCHD1 STAMBPL1 SOAT1 GBP3 PTPRM MX1 SLC7A5 FSCN1 CCDC88A ANKRD33B OSMR PARP4 SLC6A15 DUOX1 HTRA1 IFNGR1 CBR1 PROKR2 TRIM2 FGFBP1 NCOA7 NAB1 B3GNT5 EREG MARCO BTN3A2 CIBAR1 PDGFRA LUZP1 STING1 RHCG MMP10 PRSS33 SRPX2
Column: 41467_2022_29498_MOESM7_ESM.xlsx-Fig_2A-Unnamed_0

Genes (13): TFF1 KRT5 KRT7 KRT19 KRT6B GREB1 KRT6A KRT17 PGR KRT18 KRT16 KRT8 KRT14
Column: 41467_2022_29498_MOESM7_ESM.xlsx-Fig_3A-Unnamed_0

Genes (10): KRT17 KRT6B KRT14 KRT7 KRT5 KRT6A KRT16 KRT19 KRT18 KRT8
Column: 41467_2022_29498_MOESM7_ESM.xlsx-Fig_3C-Unnamed_0

Genes (129): RABGAP1L CLEC2B FGL2 ITK PTPRE FYB1 RNASE6 SELPLG LY96 CLEC4A GBP2 MICAL1 CD247 NKG7 IL7R ADAM8 GZMH RHOH PTGER2 CD37 LST1 HCLS1 GMFG PTPRCAP RHOG RASSF2 VNN2 LCK ARHGDIB ITGAL CD74 MNDA CASP1 SAMHD1 ARHGEF6 IL4R PLEK ZAP70 CD300A EVI2B GZMB RAB27A P2RY14 SRGN CD52 CD53 NCKAP1L PTPRC GIMAP4 LCP2 MYO1F NFKBIA GLRX TNFAIP3 TAP1 FGR CD48 FLI1 MSN ADCY7 LILRB2 SH2B3 GBP1 LILRB1 CD2 ALOX5AP LAPTM5 GZMK IL2RG TPST2 IL32 IL18RAP PSTPIP1 IFI30 WIPF1 DOCK2 CTSS IKZF1 MFSD1 NCF4 CST7 PTGER4 CD27 CCDC69 CCR7 GPR65 HCK CORO1A GNLY BIN2 RGS1 LSP1 NCF2 ITGA4 S100A8 ITGB2 IRF8 EMP3 CD3D VAV1 FCER1G TNFRSF1B LPXN IL10RA CYBB TPP1 CSTA LGALS9 S100A9 TYROBP CCL5 BCL2A1 GIMAP6 SELL CD69 TCIRG1 RAC2 SLA KLRB1 LTB LAIR1 ARHGAP15 LYZ AOAH MAFB PRF1 GMIP TRAF3IP3 IL2RB
Column: 41467_2022_29498_MOESM7_ESM.xlsx-Fig_6A-Unnamed_0

Genes (698): DUOX1 MET IL20RB KLF5 CCNE1 CHI3L2 SLC6A15 CXCL3 GPT2 CALU SLPI HSPB3 LBH IL1RAP LYN CRK NDRG1 AKR1B10 ABCD3 GPM6B CYB5R3 PELO FDFT1 HOXA1 PTHLH ANXA1 ABCA13 ANKH CDCP1 SLC25A37 A2ML1 ZFP42 SPTAN1 C3 RARRES1 PRKD3 SCPEP1 NKX1-2 UBE2U DNER SERPINB3 CALB2 CLDN10 FAM3D ITGA3 DGKA VAMP3 MDFIC MYO1E CARD18 PTPRM DSG1 LMO4 B3GNT5 SOX11 GPR12 PSMB10 MX1 MOG BTN3A3 PKN2 PHLDB2 TWIST2 SYNM ERAP2 NUDT15 SERPINB2 SMCHD1 ESX1 ADA CLIC4 IGF2BP3 OSBPL3 TRIP10 CCNA1 MAP7D3 NCK1 FOLR1 DEFB1 C5orf46 OSBPL9 RNF145 KRT81 ROPN1B XAGE5 BICD2 TRIM43 S100A8 FABP5 RFLNB CAV1 FOXC1 SLC15A1 S100P SOAT1 KRT14 EBNA1BP2 PIK3CD GPX1 SLC1A6 GABRA5 GNAL EHBP1 GAS1 SMR3A ERI3 RIOK3 CA12 ARHGAP23 AMIGO2 TKT STAT4 HRCT1 ADORA2B MME GLYATL2 MMP20 NOB1 CCDC88A SIRPA IFI16 COL9A1 LY6K IL18 MMADHC IGFBP7 IDO1 PTPRZ1 ZP4 YBX1 SPRY2 DCTD SPRR1B ETF1 KIF1B CFL2 ESYT2 BMP1 SOD2 SOX8 F3 PNLIPRP3 CCNYL1 FOSL1 MSN CARD6 PM20D2 SOX7 RALBP1 MT1E OCA2 NAMPT SKAP2 TP63 GABRE TRMT6 PTGES KLK5 GART CFLAR RLBP1 EGFR SH3GLB1 CD58 TNFRSF21 SLC16A1 COTL1 VCL MARCO ZDHHC2 UBE2E3 CASP4 TTLL4 FXYD5 PSMB9 LDHB NMI IGFBP6 PAM P3H2 ITPRID2 SAMD9 ORMDL1 LAMC1 TLE4 FAP NDEL1 MMP9 DSG3 PLCG2 ZC3H12C PHGDH CDH19 SERPINB12 PLS3 IVL LIPG GJC1 HRH1 MICALL1 LAMP3 IRX1 KLHL29 IFIT3 DMRT1 STING1 POSTN HTN1 CXCL9 ATP1B3 FSCN1 FGFBP1 SCRG1 TAP2 AMD1 MYO1B PTGS2 SDC1 FZD6 GPX8 WWTR1 PLAU SPOCK2 OLAH OGFRL1 MPZL1 EMP3 CALML5 RALB CDH3 APOL6 MMP7 RGR DSC3 GFRA3 DSC2 KRT17 TWSG1 NFE2L3 SLC39A6 PPP4R1 ETS2 COL9A3 SGK1 TMED5 TRPM8 GSTP1 LOX CD14 GALNT2 ELK3 ADM SH3D19 LAMA3 MMP10 PRSS12 IL1A GTF2B CD109 TRIM22 GABRP SMR3B HORMAD1 CAMTA1 KRT79 SENP3 FZD7 EXT1 KRT83 NRG1 FSTL1 MFGE8 TM2D1 MSLN LY6D ADSL PGLYRP3 NCOA7 TAX1BP3 CMPK1 WDR1 CHST3 KLHL34 SLC39A12 GJA1 FOXG1 PKP1 ATP1A1 RGS5 VGLL1 HLA-E BMAL2 PDGFRA SBSN ODC1 GAL NRP1 KLK7 FLRT3 ASS1 BTG3 HIF1A TNC TNFRSF10D SLC6A2 FHL1 CXCL5 AMTN BTN3A2 CDKN2D HTRA1 MBNL2 CDKN2A DSE KPNA1 FBLIM1 CYBRD1 CDC20 COL8A1 TMSB15A SFRP1 AKR1C3 RGL1 ZBTB16 TBC1D1 RBM7 PRSS33 SMAD3 HP1BP3 NSFL1C PARP4 SNAI2 CDK6 CTPS1 BIRC3 ANXA4 CDC42EP3 ODAM TCEAL9 KRT6A LYZ INPP1 DOCK5 HSD17B11 PI3 CCL8 UBASH3B RGMA CFB IL7R CAV2 NCAN DST GZMB ANP32E EXT2 SLC49A4 HOXA3 COL4A1 FABP7 AKR1B1 RETSAT KRT78 IRS2 GJB3 UBD NDFIP2 BNC1 ALDH1A3 UPP1 PPP1R14C TOX2 ZBTB38 DNAJB4 TUSC3 IFNGR1 PGM2 LPIN1 TRIM29 PHLDA1 BPI CLMP IFI27 CSNK2A2 CMTM7 PLSCR1 RRAS2 ASXL1 PDZK1IP1 TGFBI ALKAL2 TRIM43B ART3 SVEP1 S100A10 NFAT5 CLIP4 SERPINH1 TGFBR2 TNFAIP3 TAP1 FMNL2 TLX3 MAGEA4 ELL2 ANXA2 CAVIN3 MT1F PDP1 CEBPD SGCE DPYD IL15 MT1G CHMP1B GNA15 CDH13 RIPK4 PDPN RASGEF1C XAGE2 NR2E1 TMSB15B LGALS7 MMP14 SRPX RUNX3 EPHA2 FOXQ1 MYL12A PLAT KRT6C ACTN1 GFOD1 CA6 CD3D DSG2 NXN SERPINB5 SLC6A14 PROM1 PSMB8 TUBA4A YBX3 FGF2 IFRD1 MBP CRIPT MDH1 PFKP DLX6 CYLD FZD9 SVIL C11orf86 CLDN6 DMD STT3A SLC9A6 NNMT MAGEB4 CALD1 CORO1C EN1 PRDM13 ZMYM6 LAD1 SOX10 MYH9 SFN RND3 LIN28B TLR2 TGFA PROKR2 STAT3 ARHGAP5 MT2A ACTR3B KRT5 DGUOK ITGA6 CCDC28A INAVA C1R REG1A NR3C1 LAMC2 TTYH1 LEMD1 SERPINB4 WLS PRNP RDH10 ANTXR1 CSN3 CEBPB MATN4 LAMB3 ADD3 GPX2 GPSM2 PTPN2 AXL AKR1C2 HMGA2 SPATS2L CCDC82 HAO1 PKP2 F2RL1 ELF5 KIF1A GBP3 SLC26A9 PPP1R15A SLC1A3 TMEM154 SNORC PDGFC ANXA3 AKT3 IMPA2 ETS1 KIRREL1 ITM2C KDSR NCCRP1 IGF2BP2 CIBAR1 GBP1 PLOD1 COL11A2 CNN3 CXCL14 CBX2 CDCA7 KLK9 AGPS MTMR2 GJB5 RGS20 FEZ1 CCDC9B PRB1 NAB1 DEPP1 COPS8 PTK7 CBR1 MT1X KRT6B DIPK1A STK17A KRT85 NUP50 TRIM2 RHCG VRTN BIN1 IL1B REXO2 EMP1 PSAT1 CASP1 MAP4K4 KLK6 RGS2 TRIML2 SCHIP1 NAV2 NFE2L2 SP100 LALBA TUBB6 MBNL1 HOXA5 AKR1C1 KLK8 CRABP1 CIB2 ALDH3A2 ROPN1 MMP12 KLK10 BCL11A FAM171A1 GLIPR1 EREG SPTBN1 LARP6 SRPX2 RBMS1 CDC50A CD44 VSNL1 CX3CL1 MAML2 ZNF532 B2M PSAPL1 ADRB2 FKBP1A ARPC2 ZNF462 SERPINE2 CAVIN1 ICAM1 GNLY GNG12 SLC5A6 GM2A CLP1 ITGB8 KRT75 FTHL17 FAS JAG1 SRI KRT15 SACK1A C6orf15 TBPL1 LCN2 MFAP5 CRYAB S100A7 YAP1 NT5E RAC2 INHBA CXCL2 LTB MT1H MIA RBFOX2 ANKRD33B TMEM158 C1QL2 SH3KBP1 CCL5 PERP CXCL1 CTSC CXCL10 AQP3 GABBR2 CD59 RASD2 RTP3 ARAP3 LOXL2 SLC7A5 CXCL13 STAMBPL1 SNX7 SEL1L3 S100A9 CLCA2 POLR2F YES1 FRMD6 SPRR1A DCBLD2 OSMR FGF21 RAB31 FST IFI44 DCBLD1 S100A2 MAFG ITGB1 BICC1 TNFAIP8 ANXA8 CFI FNDC3B GNAI1 CCDC80 TAFA3 ATP10D CSTA SCEL COL4A2 SACK1D RBMS3 TFPI2 FERMT1 C1S PLA2G4A KRT16 GLIPR2 FDCSP HAPLN3 LUZP1 CCKBR NFIB
Column: 41467_2022_29498_MOESM7_ESM.xlsx-Fig_S4B-Unnamed_0; 41467_2022_29498_MOESM7_ESM.xlsx-Fig_S7E-Gene; 41467_2022_29498_MOESM7_ESM.xlsx-Fig_S7H-Gene

Genes (6): KRT5 KRT6A KRT16 KRT17 KRT6B KRT14
Column: 41467_2022_29498_MOESM7_ESM.xlsx-Fig_S4E-Unnamed_0

Genes (21): SPRR1B SERPINB5 S100A9 SPRR1A SAMD9 DSG1 AKR1C2 S100A8 KRT6A KRT17 KRT6B IFIT3 KRT79 KRT5 PI3 KRT6C S100A2 IVL KRT16 SBSN IFI44
Column: 41467_2022_29498_MOESM7_ESM.xlsx-Fig_S7F-Unnamed_0

Genes (50): NT5C3B KRT15 KRT38 KRT17 KRT73 KRT76 KRT84 KRT9 KLHL11 KRT33A EIF1 KLHL10 KRT14 KRT8 KRT32 FKBP10 KRT37 GAST KRT13 KRT18 KRT78 KRT5 KRT3 KRT71 KRT31 KRT72 KRT33B KRT86 KRT79 KRT35 KRT6C KRT85 KRT1 KRT2 KRT74 P3H4 KRT83 KRT4 KRT16 KRT36 KRT34 KRT7 KRT75 KRT6B KRT80 KRT6A KRT19 KRT82 JUP KRT77
Column: 41467_2022_29498_MOESM7_ESM.xlsx-Fig_S9D-Unnamed_0

Genes (26): KRT18 KRT85 KRT6B KRT79 KRT73 KRT5 KRT76 KRT8 KRT4 KRT2 KRT3 KRT80 KRT82 KRT72 KRT74 KRT6C KRT6A KRT7 KRT78 KRT75 KRT71 KRT1 KRT77 KRT83 KRT86 KRT84
Column: 41467_2022_29498_MOESM7_ESM.xlsx-Fig_S9E-KRT5_6A_6B_loci; 41467_2022_29498_MOESM7_ESM.xlsx-Fig_S9F-KRT5_6A_6B_loci

Genes (24): KRT19 KRT31 KRT33B KRT9 KRT15 KRT38 JUP KRT34 KRT36 KRT17 P3H4 KRT35 KRT16 KRT32 KLHL10 NT5C3B KLHL11 KRT14 KRT33A KRT37 GAST EIF1 FKBP10 KRT13
Column: 41467_2022_29498_MOESM7_ESM.xlsx-Fig_S9E-KRT14_16_17_loci; 41467_2022_29498_MOESM7_ESM.xlsx-Fig_S9F-KRT14_16_17_loci

Genes (75): FAM110A BCAM FZD4 SEC16A SELENBP1 LIPH CCND1 TCEA3 GATA3 RGL2 SHC2 PEBP1 TFAP2C DUSP4 MRPS14 GSE1 RALGPS1 XBP1 GNPNAT1 PPM1H HMGCS2 BLVRA REEP5 FMOD ATOSA ACOX2 MED13L FXYD3 DIP2B FOXA1 HK1 TRPS1 ATP6V1G1 MUC1 ANK3 GSTM3 SLC40A1 ERBB2 YPEL3 ADRA2A WWP1 ACADSB TLE3 CYB5A NAIP HSPB8 DUSP16 PTPRN2 FGFR4 LRBA IGFBP2 MAPK3 KDM4B CYFIP2 NAT1 FBP1 CDH1 CYP2A7 MB AGXT MGRN1 SLC39A6 POLR3E COX6C APPL2 CEACAM6 ESR1 SIAH2 APOD MCCC2 ZMIZ1 MSX2 SLC11A2 PDCD4 RERG
Column: 41467_2022_29498_MOESM5_ESM.xlsx-Sheet1-CJ_Basal; 41467_2022_29498_MOESM5_ESM.xlsx-Sheet1-Sorlie_Luminal
Caption: To examine whether ESR**1**  Supplementary Data 1

Genes (364): SYNGR2 RDH13 TOB1 MDM4 ENTR1 CACNB3 ENPP1 UAP1L1 PRRC2C USP7 KIAA0040 SPATA2L ASTN2 TOMM70 ABCA3 ATP6AP1 MIF4GD FZD4 ZNF12 TSPAN13 LARGE1 TMBIM6 RGL2 ESR1 ZFYVE16 CRACD RAB11FIP3 CISH SLC2A10 NUCB2 API5 HK2 SLC38A10 ASB8 PPP2R2C SMARCC2 SBK1 MYO5B MYEF2 IQSEC1 TRAPPC9 CYB561 TLE3 RIIAD1 CACFD1 GPR160 MYB FGFR4 ATP8B1 REEP5 HPX TSPAN15 SLC44A4 SRRM2 P4HTM MTCL2 DENND4B ELAPOR1 PCP4 GSE1 GALNT6 POLE PRLR TRIL ABHD12 TRIM3 TBL1X CERS2 GPD1L PRRT2 SLC25A44 ARHGEF26 FRS2 CA12 MAGED2 DHRS13 ADGRB2 TAPT1 GPRC5C NECTIN2 GNA12 C17orf58 ANKRD13D ZNF296 DUSP8 ZNF24 SLC26A11 HECTD4 CSNK1D SLC38A1 NDUFS8 SHTN1 DNAJA4 LRRN1 CACNG4 ASH1L KLHL22 MTERF2 TTC9 IRGQ TJP3 SNED1 PCK2 ACVR1B SLC16A6 EVL DACH1 IQCE ZNF398 GAMT SCUBE2 PBX1 RIPOR3 SPDEF MCCC2 DLG3 SCYL3 KCTD15 EIF3B THSD4 TTC39A ANXA6 PLA2G12A SYCP2 SFMBT2 FKBP4 MGAT4A XBP1 NLK DNAJC1 ZMIZ1 ZBTB42 C9orf152 DNALI1 TNRC18 KRT19 HPN SLC25A29 DENND1A TMEM268 RALGPS1 GSPT1 FAM110B SLC24A3 HNRNPA2B1 ZNF84 F7 FBRSL1 TMEM150C USP42 KAT6B RUBCN ICA1 CYBC1 ANXA9 CIRBP TADA2B PREX1 ZNF444 SERF2 PGR ATP6V0E2 THUMPD1 MAPK9 TENT5C ZNF467 TMEM184A VIPR1 SNX27 TNIP1 STRADA HID1 ATXN7L3B NBPF1 KATNIP SLC7A8 VPS72 CCND1 CHTOP NPDC1 MLPH DEPTOR KIF12 CADM1 LARP4B ZNF704 LRP3 NACA BPTF RND1 NKAIN1 EFR3B CREB3L4 LLGL2 VPS37C RAB40C CEP350 CACNA2D2 RHOH SPTLC2 MXRA8 GGA3 MGRN1 CCDC117 GARNL3 ONECUT2 BLNK LNX1 SLC4A8 NME3 SPMIP5 CFD KDM4B ESRP2 DIP2C PRRT3 ATP2C2 RAB3D CSRNP2 INTS15 GGA1 POMT1 INHBB SLC1A4 SOX12 SIDT1 SLC37A1 INTS3 SEC16A GRAMD4 MB21D2 ZNF74 FOXA1 RNF103 BCOR ANKRD30A GOLT1A RSAD1 RHPN1 TBX3 ERBB3 SHANK2 STARD10 RHOB FAM234B TC2N HIP1R KLHDC9 HMGCS2 CANT1 MYO6 ADCY6 RHBDF1 CDC42SE1 ULK1 RUSC1 WFS1 HMG20B CHN2 PYCR1 PCBP2 BAZ2A IVD C14orf132 LUC7L3 TGFB3 PTPRF ABCG1 DDX42 TFF3 DDAH2 POGZ ARID2 SFI1 SIDT2 NUDT4 AGR2 LMCD1 SH3GLB2 STRBP CREB3L1 ELOVL2 CRNKL1 NHERF1 CTXN1 RALGAPA1 PPP1R16A SLC35A1 HEXD PGCKA1 ETNK2 ABHD11 MEGF9 USP3 PRR14 PLCXD1 BCAS1 DOP1B FUS ARRB1 LONRF2 EPN3 RABEP2 CAPN9 PLXNA3 UBN1 FRMD4A ZSWIM8 GTF3C1 MAPT ZFTRAF1 PATZ1 CERS6 PGGT1B AFF3 GATA3 KIFC2 KDM7A INPP5J MYCN RAB17 AR ARF3 ISG20 TMEM80 CAMSAP3 CLSTN2 LCOR SYNE4 KLRG2 GART LFNG DEGS2 EMP2 AVL9 DAAM1 SECISBP2 KIAA0232 TBC1D16 SOX13 TCAF1 CXXC5 PI4KA TMEM229B LZTR1 ARFGEF3 TRPS1 CTNND2 TBC1D30 CACNA1D TFF1 ERGIC1 KLF2 TESK1 ARFIP2 RSPH1 CACYBP EPS8L1 TTC3 TGIF2 PLEKHH1 MACO1 ZNF703 RBAK
Column: 41467_2022_29498_MOESM5_ESM.xlsx-Sheet1-CJ_Luminal
Caption: To examine whether ESR**1**  Supplementary Data 1

Genes (53): AQP3 AKR1C1 CXCL14 ITGA6 MFAP5 MMP10 S100P POSTN PDPN IVL SLC39A6 PKP1 IL1B SLPI RHCG GJA1 TP63 S100A2 FEZ1 FLRT3 TRIM29 KRT16 S100A9 NDRG1 FABP5 LGALS7 DSC3 GPX2 CA12 P3H2 NSG1 SPRR1A PTPRZ1 DSG1 KRT75 AMIGO2 S100A8 PI3 SERPINE2 SFN IL1A CSTA S100A7 PTGES HTRA1 SPRR1B CLCA2 GJB5 SDC1 KRT6A DST JAG1 PTHLH
Column: 41467_2022_29498_MOESM5_ESM.xlsx-Sheet1-Huper_Basal
Caption: To examine whether ESR**1**  Supplementary Data 1

Genes (58): MYO6 GABRP INHBB MYO5C LCN2 IDH2 ADAMTS5 TBL1X UGCG IL32 CNN3 HLA-B HLA-G PSMB9 BACE2 KRT15 HMGA1 IGFBP3 VWA1 MIA PLAAT3 GPRC5A KRT8 TPM4 DDAH1 CCN1 BIK DKK1 CLDN4 KRT86 KRT81 FUT3 TNFAIP2 WFDC2 CST6 IGFBP4 ALCAM SCCPDH PSMB8 ENO2 KRT18 KLK6 ANPEP CLDN7 SEMA3B EFEMP1 MLPH PROM1 KRT19 HLA-F LOXL1 FUCA1 TM4SF1 MALL METRN GAD1 ANXA11 NR2F2
Column: 41467_2022_29498_MOESM5_ESM.xlsx-Sheet1-Huper_Luminal
Caption: To examine whether ESR**1**  Supplementary Data 1

Genes (68): EBNA1BP2 RAB31 SERPINH1 FZD7 LOX POLR2F ANXA8 VCL MAFG CDKN2D LAMC2 KDSR PLAT STT3A MFGE8 PLOD1 CD59 SGCE TNC TUSC3 EXT2 PDGFRA SVEP1 B3GNT5 CBR1 CCNE1 PTK7 SENP3 LARP6 YBX3 ANP32E NRG1 CFB IFRD1 TFPI2 KRT5 MX1 PSMB10 RGS5 CLP1 MMP14 PAM PTPRM CTPS1 DGUOK AKR1C1 CLIP4 CALU MYH9 ITM2C PLSCR1 ADSL KRT17 NUDT15 YBX1 ERI3 BTG3 TAP1 PPP1R15A CXCL1 BTN3A3 GSTP1 GABRP ZNF532 SPTAN1 CIB2 TBPL1 CNN3
Column: 41467_2022_29498_MOESM5_ESM.xlsx-Sheet1-Sorlie_Basal
Caption: To examine whether ESR**1**  Supplementary Data 1

Genes (125): SMR3A SOX8 FTHL17 SLC1A6 REG1A TAFA3 PRDM13 AMTN SPRR1B VRTN SMR3B NR2E1 KLK7 PRSS33 FABP7 LEMD1 CXCL5 GABBR2 KRT6B ABCA13 VGLL1 MAGEA4 PSAPL1 RASGEF1C KLHL34 C6orf15 COL9A3 SLC15A1 GABRA5 ROPN1 C11orf86 SERPINB4 BPI CARD18 SNORC DNER OLAH DMRT1 HTN1 KLK9 KLK8 SCEL NKX1-2 MSLN RHCG SERPINB3 RTP3 TRIM43B CSN3 NCAN GABRP TRIML2 ZFP42 FDCSP KRT6C PGLYRP3 GFRA3 UBE2U KLK5 SCRG1 CT83 MATN4 MOG FAM3D KRT6A DSG1 FZD9 MMP20 COL11A2 XAGE2 TTYH1 A2ML1 PRR27 KRT16 KRT81 PPP1R14C ZP4 FGF21 XAGE5 KRT83 KRT85 CDH19 SLC6A2 KRT78 LIN28B ESX1 C1QL2 LALBA PROKR2 SERPINB12 HORMAD1 OCA2 TRIM43 MAGEB4 HSPB3 SLC6A14 HAO1 KRT79 TLX3 DLX6 RGR MIA ODAM SLC26A9 CCKBR ROPN1B FOXG1 S100A2 GPR12 CLDN6 ALKAL2 CA6 KLK6 FGFBP1 EN1 CLDN10 TRPM8 LY6D PRB1 RLBP1 PI3 COL9A1 ART3 SLC39A12 SBSN
Column: 41467_2022_29498_MOESM5_ESM.xlsx-Sheet1-TCGA_Basal
Caption: To examine whether ESR**1**  Supplementary Data 1

Genes (142): CCDC170 F7 SYTL5 CDHR4 BCAS1 TUBA3D GPR139 DEGS2 TAT ESR1 RGS22 KCNC2 CHGB TSPAN1 SLC6A4 UGT2B28 DNAJC12 CHGA PVALB S100G GHRH UGT2B4 ABCC8 MCCD1 NXPH1 ABCC11 SCGB1D2 MLPH CIMIP1 EMX1 SYT1 THSD4 NLRP8 GP2 CYP2A7 SLC7A2 CYP2A13 ANKRD30B HPX SYT9 TBC1D9 CYP2B6 CYP2A6 SERPINA6 CYP4B1 FGF10 SLC7A13 KLHDC7A PTPRT TEKT1 AGR2 CCDC196 IL20 UGT2B15 CARTPT CYP4F8 CYP4Z1 TMPRSS6 TUBA3E HMGCS2 CST9 AFF3 GLRA3 MUC2 OTOR ERBB4 TFF1 AGR3 CA12 CBLN2 BMPR1B TTC36 SEZ6L CPLX2 CLEC3A CPA6 CST9L CHAD TFF3 DHRS2 PGR PGLYRP2 NAT1 TPSG1 VSTM2A MAPT MS4A8 POTED INSYN2A SLC30A8 GRPR ASCL1 CEACAM5 ABCC12 NEK10 KLHL1 PDZK1 GFRA1 PLEKHD1 SERPINA11 FSIP1 TPRG1 AR NDST4 PRR15 SLC16A6 PRLH SPMIP5 SLC44A4 CDC20B TRH FOXA1 SNTN DNALI1 SLC26A3 HEPACAM2 AKR7A3 PHGR1 NSG2 SRARP CST5 IGDCC3 KCNJ3 AGTR1 SCUBE2 UGT2B17 APOF LRRC31 CLSTN2 SPAG6 ACMSD CPB1 POTEC CLDN25 ANKRD30A NOVA1 CAPN8 SYNPO2L UGT2B11 BPIFB2 SCGB2A2 POTEB
Column: 41467_2022_29498_MOESM5_ESM.xlsx-Sheet1-TCGA_Luminal
Caption: To examine whether ESR**1**  Supplementary Data 1

Genes (131): TRIM2 GABRP C5orf46 CDCA7 PLCG2 CXCL9 KRT6B PSAT1 KIF1A RASD2 DEFB1 CALML5 CXCL8 KRT17 LMO4 NFIB LPIN1 KLK6 MMP12 CCNE1 RARRES1 LAMP3 KRT6A VGLL1 CBX2 SOX11 KLK5 NCCRP1 PFKP GLIPR2 CCL5 TTYH1 LTB GZMB IMPA2 EGFR SLC5A6 IDO1 FOXC1 FAM171A1 S100A8 TMSB15B PI3 MT1X CD3D UBD CEBPB TMSB15A SOD2 CXCL10 ADM LAD1 BTG3 TNFRSF21 GNLY FOLR1 TTLL4 NFE2L3 ZNF462 PKP1 KLK7 DSC2 BCL11A FABP7 CMTM7 LYZ RUNX3 SFRP1 FABP5 ITM2C CDKN2A PHGDH CCL8 CALB2 HAPLN3 CDK6 CDC20 LYN ELF5 PROM1 GPT2 LCN2 KRT16 CHI3L2 MFGE8 ART3 YBX1 MMP7 SCRG1 NCOA7 SERPINB5 IGF2BP2 MMP9 RDH10 GAL ODC1 SYNM ROPN1B FZD9 SPOCK2 ASS1 GLYATL2 FSCN1 CRABP1 SLPI CDH3 LDHB ROPN1 S100A9 INAVA KRT81 TMEM158 CX3CL1 GBP1 SLC7A5 SOX8 CRYAB A2ML1 KRT5 GSTP1 MARCO PPP1R14C RGMA CXCL13 UBASH3B SEL1L3 FDCSP ACTR3B UPP1 MSLN SOX10
Column: 41467_2022_29498_MOESM5_ESM.xlsx-Sheet1-METABRIC_Basal
Caption: To examine whether ESR**1**  Supplementary Data 1

Genes (152): HPN RABEP1 SYT17 RASEF NAT1 BNIPL RTN1 TCEAL3 LYPD6B SLC44A4 AR CA12 FAM174B CFB INPP5J AZGP1 PKIB GSTO2 DNAJC12 DCPH1 CPB1 TFF1 RAB27B MAGED2 CYP4Z1 MAPT DEGS2 XBP1 CLEC3A TSPAN1 CAPN13 DACH1 FAM234B ERBB3 PRRT3 SLC2A10 SERPINA3 SCGB2A2 CAPN9 TFF3 TCEAL1 C9orf152 IL6ST PIERCE1 KCTD6 SLC27A2 SMIM1 PLAT PPP1R3C STARD10 AKR7A3 MYO5C AGR3 HMGCS2 MYB STMND1 CEACAM6 GRPR MLPH CCDC74A EVL CYB5A MRPS30 SCNN1A ANXA9 SLC7A2 DNALI1 RHOB RERG STK32B GASK1B PDZK1 BPIFB1 STC2 CRIP1 ELAPOR1 RGS11 ADCY1 KRT18 GP2 AGTR1 SLC39A6 SCUBE2 SCGB1D2 TMC4 C19orf33 CCDC24 GPR160 SELENBP1 PTPRT ACOX2 PIP FOXA1 SPDEF SYTL4 IGF1R BMPR1B LRG1 ESR1 ANKRD30A CAPN8 FBP1 GAMT MUC1 EEF1A2 NOSTRIN TUBA3D RAB26 AFF3 SERPINA11 KLHDC9 SRARP ADIRF ABCC8 SYBU WNK4 BCL2 WFS1 REEP1 TJP3 KIF5C SH3BGRL BCAS4 LRRC26 GPD1L ATOSA CMBL ZG16B CHAD DYNLRB2 CYP4X1 CLSTN2 RARA PLA2G10 SUSD3 SLC7A8 REEP6 TBC1D9 CAMK2N1 GRIA2 RAB17 ACOT4 GFRA1 ANKRD30BL FSIP1 NME3 PHGR1 P4HTM SYTL2 SERPINA5 RETREG1 TSPAN13
Column: 41467_2022_29498_MOESM5_ESM.xlsx-Sheet1-METABRIC_Luminal
Caption: To examine whether ESR**1**  Supplementary Data 1

Genes (88): PLSCR1 CTCF B2M B4GALNT1 HLA-C IFI6 APOL1 RSAD2 PCDHB8 ERAP1 SAMHD1 IFITM2 TRIM21 DDX60L LGALS9 TMEM140 CCL5 IFI35 IFIT1 UBA7 ISG15 HLA-F C4orf33 ISG20 XAF1 HERC5 HLA-A IFNL1 IFIT2 IFI44L PARP12 IFITM3 IFIT3 GBP3 DENND4B IFITM1 KRT80 HFE RTP4 GBP1 BATF2 BST2 APOL2 TAP2 MX1 OAS2 PSIP1 SELL TAP1 IFI44 USP18 CD74 IFNB1 OPTN BTN3A3 IFNL3 PSMB9 IFNL2 TRIM22 OASL CMPK2 APOL6 TRANK1 CHD3 KRT83 HLA-B APOL3 CFB PPA2 IFIH1 PLEKHA4 MX2 OAS1 RIGI LGALS3BP SAMD9 PLAAT4 PARP14 SHFL NLRC5 IFI27 OAS3 UBE2L6 PARP9 DEF8 PARP10 PSMB8 DDX60
Column: 41467_2022_29498_MOESM5_ESM.xlsx-Sheet1-CTCF_Signature
Caption: To examine whether ESR**1**  Supplementary Data 1

Genes (127): TBK1 MAPK9 RIPK1 TLR6 NKIRAS2 ATF1 AGER DNM2 SIGIRR CD36 MEF2A SARM1 ELK1 MAP2K6 ATF2 IKBKE MAP3K8 IRAK3 BTRC LY96 PTPN4 PELI3 MAP2K4 FADD HMGB1 SKP1 MAPKAPK2 TAB3 ITGB2 S100B LY86 SAA1 TRAF6 JUN BTK PPP2CA CASP8 CHUK MAP2K1 BPI IKBKG S100A12 TAB2 MAPK10 ECSIT IRAK4 NKIRAS1 BIRC3 MAPK11 NFKB1 FOS MAP2K3 SOCS1 NOD1 MAP3K1 MYD88 RELA TNIP2 ITGAM RPS6KA5 RPS27A MAPK8 SFTPD MAPK7 UBC NOD2 TRAF3 RPS6KA2 IKBKB TLR2 RIPK2 MAPK3 DNM1 TANK LBP IRAK2 UBE2N SFTPA1 DUSP3 DUSP4 CD14 UBE2D2 TIRAP UBE2V1 UBE2D3 TLR4 TAB1 TICAM1 APP IRAK1 PLCG2 PELI2 PPP2R1B MEF2C DUSP6 CREB1 CUL1 UBB DNM3 SFTPA2 DUSP7 RIPK3 MAPK1 TICAM2 PTPN11 PPP2CB VRK3 MAPK14 TLR1 MAPKAPK3 PPP2R1A RPS6KA3 UBA52 MAP2K7 CD180 BIRC2 NFKBIA NFKBIB PPP2R5D IRF3 PELI1 IRF7 UBE2D1 RPS6KA1 NFKB2 FBXW11 MAP3K7
Column: 41467_2022_29498_MOESM5_ESM.xlsx-Sheet1-TLR4_Signaling
Caption: To examine whether ESR**1**  Supplementary Data 1

Genes (13): CAPZA2 SAA1 S100B HMGB1 DDOST MAPK1 LGALS3 CAPZA1 AGER APP S100A12 MAPK3 PRKCSH
Column: 41467_2022_29498_MOESM5_ESM.xlsx-Sheet1-RAGE_Signaling
Caption: To examine whether ESR**1**  Supplementary Data 1

Paper: PMC9019037
